Source: Rummagene, which extracts columns of genes from supplementary tables. Genes are given as human symbols even where the study used another organism, and not in the table's order.

Genes (9): ENO2, GJA1, CA9, SLC6A6, IL1RAP, UBE2C, RND1, RGS2, DTNA
Column: biomedicines-11-00934.nxml--Gene_Symbol
Caption: further examined the common upregulated gene expression for the predicted protein localization using Uniprot (**Table 1**)  Predicted protein localization of the top 10 genes of the 55 upregulated common genes, using Uniprot to identify plasma membrane-localized proteinsMB-231CA9DTNAENO2GJA1IL1RAPRGS2RND1SLC2A1/GLUT1SLC6A6UBE2C

Paper: PMC10046014
